Paper: PMC11319202
Gene lists read by software from the paper's tables and supplementary files (Rummagene). Names were converted to human gene symbols, whatever the organism studied; row order is not kept.

Column: 41588_2024_1831_MOESM1_ESM.pdf-10-Unnamed_5
Genes (12): ADAMTS8, AMBRA1, ATXN2, BAG3, CDH13, CNOT1, GCKR, GJA1, NOS1AP, RSRC1, SOX5, SYNPO2L

Column: 41588_2024_1831_MOESM1_ESM.pdf-23-Gene
Genes (23): AKR1C1, ATP6V1E2, BICC1, BMP3, CAMK2A, CHRDL2, COL4A3, CYB561A3, DNM3, EMC7, FCHO1, FOXK1, HNF4G, KCNJ16, MCC, MRPL23, NRG1, PLXND1, RBMS3, SEMA6D, TRIOBP, UNC5C, VTI1A

Column: 41588_2024_1831_MOESM1_ESM.pdf-24-Gene
Genes (24): AKR1C1, ALDH8A1, BMP3, FERD3L, FLRT2, GRM5, H1-8, HHIPL2, LPIN1, MCTP2, MRPS28, NAV2, OCIAD1, PRKCE, PTPN1, QSER1, SEMA6D, SLC16A9, TBX18, TMEM247, TRIOBP, XRRA1, YAP1, ZNF703

Column: 41588_2024_1831_MOESM1_ESM.pdf-25-Gene
Genes (19): AKR1A1, CDH13, CILP2, CNOT1, EFEMP1, FADS1, FADS2, FGF9, FHOD3, GLYCTK, GNAS, HNRNPA1L3, ITGA9, MKLN1, NOC3L, NOS1AP, PPARGC1A, RSRC1, TEKT5
